Paper: PMC12230637
Gene lists read by software from the paper's tables and supplementary files (Rummagene). Names were converted to human gene symbols, whatever the organism studied; row order is not kept.

Column: CTM2-15-e70392-s004.docx-0-Gene
Genes (6): FTO, IGFBP3, IMP3, METTL14, METTL3, YTHDC1
